Paper: PMC12141099
Source: Rummagene, which extracts columns of genes from supplementary tables. Genes are given as human symbols even where the study used another organism, and not in the table's order.

Column: mmc3.xlsx-Sheet1-Supplementary_Table_3_Top_genes_and_HERVs_from_the_B-AG_dataset_used_to_create_B-cell-specific_sets_for_HAGSEAS_analysis
Genes (144): ABR, AFF2, AICDA, ALPK1, APBB2, ARHGEF39, ARL6IP1, AURKB, BACH2, BCAS4, BCL6, BCL7A, BRI3BP, C21orf58, CCNA2, CCNB1, CCNB2, CDC25C, CDCA2, CDCA7, CDK1, CDK19, CDKN3, CENPH, CENPI, CENPK, CENPL, CENPN, CENPO, CFAP251, CIT, CKAP2, CKAP5, CKS1B, CNTROB, CRACD, CRYBG1, CTPS2, DBF4B, DCK, DCP2, DEK, DEPDC1B, DHFR, DNASE1, DNMT1, DNMT3B, DTX1, ERCC6L, ESPL1, EZR, FAM241A, FAM81A, FANCD2, FBXO43, FIRRM, FOXM1, GCSAM, GTSE1, HAUS8, HES6, HJURP, HMGB2, HMGN2, IL4R, IQGAP3, IRF8, JPT1, KANK2, KDM1B, KIF18B, KIF20A, KIF22, KIF2C, KIFC1, KNSTRN, LBR, MCUB, MFHAS1, MTA3, MYBL1, MYO1E, NCAPD2, NCAPG2, NDC1, NDC80, NEIL1, NEIL3, NOL9, NSD2, NUF2, PAX5, PEG10, PEX5, POLH, POU4F1, PSRC1, PTK2, PTTG1, RACGAP1, RAD21, RAD51AP1, RASAL1, RBBP7, RCCD1, REXO5, RFTN1, RMI2, RNF19B, RRM2B, RUBCNL, SACK1D, SGO1, SGPP1, SLC2A5, SLC30A4, SLC35E3, SLC6A6, SLC9A7, SLX4, SMARCA4, SPDL1, SSBP2, STIL, STMN1, SUGCT, SYBU, TACC3, TCL1A, TERF2, TIMELESS, TMEM131L, TMPO, TPX2, TRAF5, TRIM59, TROAP, TTK, UBE2C, WDR62, WDR76, WEE1, ZNF106, ZNF831

Column: mmc3.xlsx-Sheet1-Unnamed_1
Genes (128): ACTN2, ADARB1, AFF2, ALOX5AP, ANKLE1, ANKRD33B, ARHGAP17, ASAP3, B3GALNT1, BCL2A1, BCL6, BCL7A, BICDL1, BPNT1, BRI3BP, BRIP1, CAMK1, CAMK2B, CD22, CD72, CD80, CDCA7, CDK5R1, CENPK, CFAP20DC, CIITA, CLEC17A, CNR2, CR2, DCK, DEF8, DEK, DLGAP1, DMD, E2F8, EBF1, EBI3, FAM81A, FCRL3, FCRLA, FEZ1, FGD6, GALNT14, GCNT1, GCNT2, GPR137B, GPR18, HELLS, HIVEP3, HLA-DMB, HLA-DOA, HLA-DRA, HOPX, HTR3A, IL4R, IL7, IRAG2, IRF8, KCNMB4, KIF5C, LAT2, LCK, LCP1, LDAF1, LDHAL6B, LHFPL2, LMO2, LPP, LRRC32, LTA, LYSMD2, MAML3, MARCKSL1, MAST2, MCOLN2, MED12L, MS4A1, MYBL1, MYO1E, NLRP4, P2RY12, PAG1, PANK1, PAX5, PCDHGC4, PHF6, PHLPP1, PIK3AP1, PTK2, PUS10, PXDN, RAPGEF5, REL, RFTN1, RGS13, RGS8, RMI2, RPRD1B, SAMD15, SCIMP, SERPINA9, SGO1, SGPP1, SH3RF1, SIGLEC10, SLC16A2, SLC1A1, SORL1, SPIB, SPRED2, STAT6, SWAP70, SYPL1, SYT11, TCL1A, TESPA1, TMED8, TMEM131L, TMEM229B, TMOD2, UGT8, VAV3, VNN2, WDHD1, WDR76, WEE1, ZC3H12D, ZNF608

Column: mmc3.xlsx-Sheet1-Unnamed_2
Genes (106): ACADVL, ACOXL, ACP2, ADA2, AFF1, ALG2, APOL2, ARF4, ARFGAP3, ARMCX3, ATF6, B9D1, BET1L, BTG2, C1GALT1C1, C1R, CALCOCO1, CCPG1, CD79A, CFAP54, CHPF, CHPF2, CLIP4, CNKSR1, CPEB4, CRELD2, DENND2C, DENND6B, DERL3, DQX1, EDEM2, EIF2AK4, ERN1, FBH1, FBXL8, FBXO16, FBXW7, FICD, FKBP11, FNDC3A, FNDC3B, GALK2, GLRX, GMPPA, GMPPB, HM13, IL10RA, JCHAIN, LARP1B, LOC102723407, MANEA, MBNL2, MCEE, MEI1, MINAR1, MINDY1, MLKL, MZB1, NKX6-3, NOL3, NXPE3, OGT, OSBPL3, PDIA4, PDIK1L, PGM3, PIM2, PLD3, PLEKHN1, PLPP5, PPCDC, PPP1R3B, PRDX4, PREB, QPCTL, RAB3D, RBM47, REXO2, RPN2, RUSF1, RWDD2A, SAR1B, SEC61A1, SEL1L, SELENOM, SELENOS, SERP1, SIL1, SLAMF7, SLC17A9, SPAG4, SRPRB, SSR4, ST6GAL1, STARD5, TMC3, TMEM214, TMEM39A, TMT1A, TNFRSF17, TXNDC11, TXNDC15, WDR45, XBP1, ZBP1, ZCCHC24

Column: mmc3.xlsx-Sheet1-Unnamed_3
Genes (133): ABCB9, ABHD2, ACADVL, AMPD1, ANKRD28, ARID3B, ARMC2, ASS1, ATP8B2, B9D1, BCL2, BMI1, BMP6, BMP8B, BTD, C16orf54, CALCOCO1, CASP10, CCPG1, CCR2, CD63, CDC14B, CFLAR, CLPTM1L, CRELD2, CSGALNACT1, CTSF, CYFIP1, DENND2C, EIF2AK4, ELL2, EPHA10, ERN1, FAM114A1, FAM13A, FAM174A, FBH1, FBXW7, FGFRL1, FICD, FKBP11, FNDC3A, FNDC3B, FOXO3, FXN, GLDC, GOLGA2, GPR176, GRIK4, HDLBP, HEXB, HOMER3, HSP90B1, IGF1, INPP4A, ISCU, ITGA8, ITPRIP, JSRP1, KCNH2, KIF13B, KIF19, LDLR, LMNA, LTK, LYPD6B, MB21D2, MDK, MEI1, MINAR1, MOXD1, MYO1D, MYO5B, MYO5C, NOL3, NPC2, OS9, P3H3, PDK1, PECAM1, PERP, PHLPP2, PIP5KL1, PLEKHN1, PLOD3, PLPP5, PPCDC, PPFIA3, PRDX4, PSAP, RAB36, RAB3D, RAPGEF2, RAPGEF3, RBM47, RDX, REPS2, RIPOR3, RNF207, RRAGD, SAR1B, SCAMP5, SCARB2, SCNN1B, SEL1L, SELENOM, SELENOS, SEPTIN10, SIL1, SLAMF7, SLC17A9, SLC38A4, SLC41A2, SLC6A9, SPAG4, SPTBN2, TBCEL, TCN2, TLCD4, TMEM59, TMEM63B, TOP6BL, TPM4, TTLL7, TXNDC11, UAP1, UBE2QL1, UQCC6, VPS37B, WDR45, WIPI1, ZCCHC24, ZNF275

Column: mmc3.xlsx-Sheet1-Unnamed_4
Genes (120): ABAT, ABCB1, ABCB4, ARAP2, ARHGAP15, ARMH1, BANK1, BCL11A, BEND5, BTLA, C12orf42, C1orf162, CCDC141, CD1A, CD1C, CD22, CD47, CD72, CEPT1, CFAP418, CHML, CLEC17A, CNR2, COL19A1, CR1, CR2, CRTC3, CTNND1, DDX60, DDX60L, DENND11, DEXI, DNAH11, DOP1B, DTX3L, EML4, ESAM, FAM117B, FAM177B, FCER2, FCMR, FGR, FMNL3, GAPT, GBP4, GCNT1, GPR174, GPR65, HHEX, HLA-DMB, HLA-DOA, HLA-DPB1, HPSE, HS3ST1, HVCN1, IFNGR1, IFNK, IL24, ITGA4, JAM3, KCNG1, L3MBTL3, LAIR1, LBH, LPGAT1, MACF1, MACROD2, MAML2, MARCHF1, MGAT5, MMP17, MOB3B, MS4A1, MTSS1, MX2, MYO7B, NIBAN3, P2RY10, P2RY14, PARP14, PARP15, PARP9, PCDH9, PDE7B, PEAK1, PLEKHA1, PPFIBP1, PRICKLE1, PTPRK, RASGRP2, RBMS1, RHOBTB1, S1PR1, SCN3A, SELL, SESN3, SH3BP2, SHISAL2A, SLC38A11, SMAD3, SNX18, SP100, SP110, SPRY1, ST3GAL1, STEAP1B, TGFBR2, TMC8, TPK1, TRAF3IP3, TRAF5, TREML2, TRIM22, TTC24, UST, VAV3, ZBTB16, ZBTB37, ZCCHC18, ZNF528

Column: mmc3.xlsx-Sheet1-Unnamed_5
Genes (128): ACP5, ADAMTS6, AHNAK, AHNAK2, AICDA, ARAP2, ASF1B, AURKB, BANK1, BHLHE40, BICDL1, BRCA1, BRIP1, CALHM2, CAPG, CCDC141, CCL22, CCNA2, CCNB1, CCR1, CCR5, CCR7, CD1C, CD247, CD80, CD96, CDC20, CDC45, CDCA5, CDCA7, CDK5R1, CENPI, CENPK, CHAF1B, CIITA, CLNK, CLSPN, CNR2, CR1, CSF1, CXCR3, DDX60L, DEK, DHFR, DMC1, DSCC1, DTL, E2F1, E2F8, EPHA4, EPHB6, ESCO2, EXO1, FAM111B, FAM81A, FCMR, FCRL4, FGR, FUT7, GAPT, GINS2, GPR34, GPR82, H1-1, H1-5, H2BC10, H2BC13, H2BC9, H4C13, ITGAM, ITGAX, KIFC1, KYNU, L1CAM, LFNG, LTB, MB, MCM10, MCM2, MCM4, MCM6, MCOLN2, MS4A1, MYO1F, NCOR2, NCR3, NLRC5, ORC1, PARP15, PBK, PCLAF, PIK3R5, PIK3R6, POC1A, PREX1, RAB31, RASGRP2, RIN3, RMI2, RRM2, SCIMP, SCML4, SELL, SERPINB6, SESN3, SIGLEC6, SLC37A2, SPIB, STMN1, SYNPO, TESPA1, TGM2, TK1, TMEM273, TNFRSF13B, TNFRSF1B, TNFSF12, TNR, TRIM22, TTC24, TTC39C, UST, WDHD1, WDR76, XRCC2, ZBED2, ZBTB32, ZWINT
